Paper: PMC9499798
Gene lists read by software from the paper's tables and supplementary files (Rummagene). Names were converted to human gene symbols, whatever the organism studied; row order is not kept.

Column: DM2022-2141882.nxml--Target
Caption: docking process, the active components (quercetin, kaempferol, isorhamnetin, formononetin) are docked molecularly. According to **Table 2**  Molecular docking resultsTP53ESR1MYCHIF1AMAPK1
Genes (5): ESR1, HIF1A, MAPK1, MYC, TP53
